Gene lists read by software from the paper's tables and supplementary files (Rummagene). Names were converted to human gene symbols, whatever the organism studied; row order is not kept.

Genes (21): ATM, MDM2, SELL, EP300, PTGER3, EFNA1, GNAQ, ERBB3, TP53, EPHA7, MMP9, GNAI3, GNAI2, CBL, EREG, EFNA5, RDX, HSP90AA1, GNAI1, GAB1, CD44
Column: DataSheet1.docx-5-Protein_Name_Gene_name

Paper: PMC11462060
